Gene lists read by software from the paper's tables and supplementary files (Rummagene). Names were converted to human gene symbols, whatever the organism studied; row order is not kept.

Genes (73): ADIPOQ, ADRB2, ALOX5AP, AOC3, APOE, APP, B4GALT1, BCL6, C1QTNF12, C3, CASR, CCL11, CD276, CD74, CDKN1A, CDO1, CEBPB, CIRBP, CXCL1, CXCL10, CXCL13, CYLD, EDNRB, EGF, EGR1, ELN, EPHX2, FCER1G, FOS, FPR2, GADD45A, GDNF, GNAI2, HP, IER3, IGF1, IL33, ITGAV, JAK2, KERA, KLF4, LEP, LGALS3, LUM, LYZ, MAOB, MCL1, NEDD9, NFE2L1, NFKB1, NR4A2, NUPR1, ORM1, PDGFB, PIK3CB, PLA2G7, PON1, PRKCD, PRKG1, PTX3, S100A8, S100A9, SERPINF1, SERPING1, SLC37A4, SMAD3, SOCS3, TIAM1, TLR4, TNFRSF12A, TRAF3IP2, VEGFB, ZFP36
Column: 41514_2017_9_MOESM12_ESM.docx-0-M-Y
Caption: of the top 20 up and downregulated inflammatory genes can be found in Table S**4**  Supplemental Table 4

Genes (78): ABCD2, ABR, ADA, ADIPOQ, AGT, ALOX15, AOX1, APOE, ASH1L, CCL11, CCL5, CCND1, CCR7, CCRL2, CD36, CD47, CD63, CDC42, CDKN1A, CDO1, CEBPB, CFH, CNTF, CTSB, CTSS, CXCL12, ECM1, ELN, FABP4, FN1, FYN, GADD45A, GNAI2, GPX4, GSN, HDAC4, HSPB1, IER3, IL33, ITGA1, JAK2, KERA, LGALS1, LGALS3, LITAF, LTBP1, LUM, MAP2K2, MAPK9, MAPKAPK2, MCL1, MGLL, MMP14, MTA1, NFATC3, NFE2L1, NFKB2, NR1H3, NUPR1, PARK7, PDE4B, PIK3CD, PLA2G2A, PLA2G7, PLAU, PRKCE, PROS1, PTPN2, PYCARD, SEMA7A, SERPINF1, SIRPA, SLC37A4, SLPI, SPP1, THBS4, TOLLIP, ZFP36
Column: 41514_2017_9_MOESM12_ESM.docx-0-Unnamed_2
Caption: of the top 20 up and downregulated inflammatory genes can be found in Table S**4**  Supplemental Table 4

Genes (75): ACHE, ACKR1, ACKR3, ACOT11, ADRB2, AHR, AKT1, ALOX5AP, ANGPTL2, AOX1, APOE, ART3, ATF3, BCR, CAV1, CCL21, CD14, CD74, CEBPD, CIRBP, CSF1R, CSF2RA, CX3CR1, DDIT3, DIAPH1, EDN1, EGR1, EPHX2, F2, FCAR, FCGR2A, FOS, GADD45A, GSN, HMOX1, HP, HSPB1, IER3, KERA, LCN2, LCP1, LYZ, MAPK9, MGLL, NFE2L1, NR1D1, NUCLEOLIN, PARK7, PARP1, PDE4B, PELI1, PLA2G10, PLA2G2A, PLEC, PLP1, PRKCB, PROS1, PTGIS, S100A9, SLC37A4, SLC7A2, SNCA, SPP1, STAT1, STAT3, TFF2, THBS1, THBS2, THBS4, TNFRSF12A, TNFRSF9, TNFSF12, VEGFA, VNN1, ZFP36
Column: 41514_2017_9_MOESM12_ESM.docx-0-Unnamed_4
Caption: of the top 20 up and downregulated inflammatory genes can be found in Table S**4**  Supplemental Table 4

Genes (77): A2M, ACHE, ACKR1, ACOT11, ANGPT1, ANXA1, ATG7, CCL14, CCL2, CCL21, CCL5, CCL8, CD36, CD38, CD63, CD9, CEBPB, CEBPD, CSPG4, CXADR, CXCL14, DIAPH1, EGF, EPAS1, ETS1, F2R, FEM1A, FOS, FOXO3, GADD45A, GJA1, GSN, HDAC4, HP, HSPB1, HYAL1, IER3, IGF1, IRAK2, ITGB6, JAM3, KERA, LGALS1, LIAS, LITAF, LUM, LYZ, MAOB, MCL1, MFGE8, MIF, MMP9, NFIL3, PARP1, PDE4B, PLA2G2A, PLG, PPBP, PRNP, PTN, S100A4, SELP, SERPING1, SFRP1, SIRPA, SLC37A4, SLPI, SNCA, SPP1, THBS1, THBS4, TNC, TNFRSF12A, VEGFA, VEGFD, ZFP36, ZP3
Column: 41514_2017_9_MOESM12_ESM.docx-0-Unnamed_6
Caption: of the top 20 up and downregulated inflammatory genes can be found in Table S**4**  Supplemental Table 4

Paper: PMC5460213
